Paper: PMC9612219
Source: Rummagene, which extracts columns of genes from supplementary tables. Genes are given as human symbols even where the study used another organism, and not in the table's order.

Column: vaccines-10-01586.nxml--TAAs
Caption: summarize the updated TSAs and TAAs associated with lung cancer in Table 1 and **Table 2**  Potential TAAs identified in lung cancerOLFM1SQLEc-MycHNRNPA2B1ENO1P53GBU4-5IGFBP-1FGFR1CA125GAGE7TOP2ASOX2CAGE
Genes (13): DDX53, ENO1, FGFR1, GAGE7, HNRNPA2B1, IGFBP1, MUC16, MYC, OLFM1, SOX2, SQLE, TOP2A, TP53
